Paper: PMC2193143
Gene lists read by software from the paper's tables and supplementary files (Rummagene). Names were converted to human gene symbols, whatever the organism studied; row order is not kept.

Column: 991280.nxml--Chemokine
Caption: chemokines was selected that bound all of the currently described CC and CXC receptors (**Table**)  Chemokines Used and Their Known ReceptorsCCR1CCR2CCR3CCR4CCR5CCR6CCR7CCR8CCR9CXCR2CXCR3CXCR4CXCR5
Genes (13): CCR1, CCR2, CCR3, CCR4, CCR5, CCR6, CCR7, CCR8, CCR9, CXCR2, CXCR3, CXCR4, CXCR5
